Paper: PMC6733258
Gene lists read by software from the paper's tables and supplementary files (Rummagene). Names were converted to human gene symbols, whatever the organism studied; row order is not kept.

Column: peerj-07-7619-s007.docx-0-node_name
Caption: among the top 40 genes derived from 12 different algorithms by the cytoHubba plug-in (**Table S5**)  The core genes in clustering module 1were screened by 12 algorithms of cytoHubba plug-in  Click here for additional data file
Genes (62): KIF4A, MKI67, CKAP2, TPX2, KNTC1, CDK1, KIF20A, PRC1, RRM2, TTK, MCM7, CCNA2, MCM3, PTTG1, NDC80, POLE2, ASPM, CENPF, GINS1, NCAPG, NEK2, CKS2, SMC4, ZWINT, EZH2, ATAD2, BUB1B, RAD51AP1, TOP2A, ECT2, MCM5, DLGAP5, AURKA, HMMR, CCNB2, MCM2, FEN1, FOXM1, MCM4, MAD2L1, BIRC5, RFC4, HJURP, HELLS, NUSAP1, FANCI, CENPU, CCNB1, MCM6, CDC20, KPNA2, DTL, CDKN3, PBK, GMNN, CCNE2, RACGAP1, PCLAF, RRM1, UBE2C, PRIM1, MELK
